Source: Rummagene, which extracts columns of genes from supplementary tables. Genes are given as human symbols even where the study used another organism, and not in the table's order.

Genes (51): ADCY5, SLC20A2, AP4B1, SLC2A1, ARSA, SERAC1, SLC18A2, ATXN1, ALS2, SACS, ANO10, ATP2B3, ATP13A2, ABHD12, AP4M1, ACAT1, APTX, ATXN7, ASPA, ALDH3A2, AP4S1, ATXN3, SIL1, SLC12A6, ACTB, AP4E1, ATP7B, ATCAY, SLC1A3, SLC16A2, SLC19A3, SAMHD1, ABCD1, AP5Z1, ARX, SCN8A, SETX, SGCE, ATN1, ANO3, SCN4A, COQ8A, ATP6AP2, ATXN2, ATP1A3, AFG3L2, ATL1, ATM, ATP1A2, SPG21, ATXN10
Column: 13023_2021_1688_MOESM1_ESM.docx-0-ABCB7
Caption: Clinical features of patients are summarized in Fig. **1**  Additional file 1: Supplementary table 1: 272 movement disorder-related genes; Supplementary table 2: 244 mitochondrial disease-related genes; Supplementary table 3: Clinical features of patients with no genetic variant found

Genes (51): CIZ1, MTRFR, SLC52A2, COL6A3, CYP27A1, DBT, CCT5, CACNA1G, SLC25A15, SPG11, SPG21, DNMT1, BCAP31, DDHD2, DNAJC6, C19orf12, SMPD1, SNCA, CP, DCTN1, DLD, SLC30A10, DCAF17, SLC52A3, COASY, SLC33A1, CSTB, DDC, BEAN1, EIF2B1, SPG7, CYP7B1, BCKDHB, BCKDHA, CACNA1A, COQ2, COQ9, SPART, SPAST, CHCHD2, CYP2U1, DNAJC13, DDHD1, DLAT, SLC9A1, BSCL2, SNX14, BICD2, SLC6A3, CA8, CACNB4
Column: 13023_2021_1688_MOESM1_ESM.docx-0-ATXN8OS

Genes (53): TENM4, EIF2B4, FLVCR1, GJC2, FAR1, ELOVL5, SYNJ1, THAP1, GLDC, SYNE1, TH, GNAO1, GLB1, GNAL, GFAP, ISG15, GALC, HTRA2, HPRT1, FGF14, SUCLA2, HPCA, EIF2B3, STUB1, GAN, GOSR2, ERLIN2, GRM1, EIF2B5, SPR, ITPR1, GCH1, TBP, SPTBN2, SUOX, TECPR2, TGM6, GBA2, HEXB, FA2H, FTL, HSPD1, ERLIN1, FUS, TAF1, GBA1, TDP1, GRID2, FBXO7, EIF4G1, GCDH, ADGRG1, HTT
Column: 13023_2021_1688_MOESM1_ESM.docx-0-EIF2B2

Genes (53): MTPAP, NIPA1, KMT2B, KIF5A, MTTP, NKX2-1, VPS13A, TMEM240, PAX6, NUP62, KCTD17, SPG11, PCCA, LRRK2, KCNC3, L1CAM, PANK2, WASHC5, RUBCN, KCND3, TMEM67, VAMP1, VPS35, MARS2, TTC19, NPC2, NOP56, NPC1, TOR1A, KIF1A, MMADHC, KCNA1, OPA1, AP5Z1, VRK1, TTPA, MICU1, KIF1C, TREX1, KCNJ10, MRE11, TTBK2, VPS37A, MMUT, TUBB4A, VLDLR, NT5C2, MTHFR, VCP, TIMM8A, MECP2, KCNMA1, NOL3
Column: 13023_2021_1688_MOESM1_ESM.docx-0-JPH3

Genes (47): QDPR, ZFYVE26, PRNP, ZFYVE27, PINK1, WWOX, PRKCG, ZNF592, PMM2, PLP1, PTS, PDHX, RNF170, POLR3B, PEX7, PNKD, PRRT2, PLEKHG4, REEP1, WDR81, PHYH, PDE10A, XPR1, PSEN1, PDE8B, PDSS1, RTN2, PDGFRB, RNASEH2B, PDGFB, PPP2R2B, PIK3R5, WDR45, PDHA1, XK, RNASEH2A, POLR3A, PNPLA6, PEX10, POLG, RNASEH2C, RAB39B, PDSS2, PRKRA, PDYN, PNKP, PLA2G6
Column: 13023_2021_1688_MOESM1_ESM.docx-0-PCCB

Genes (48): COA8, BCS1L, SLC25A20, SLC25A1, CHKB, SFXN4, COA6, CA5A, CLPB, COQ7, SLC19A3, ATP5F1E, SLC25A3, COQ2, MTRFR, SLC25A38, ACADM, COA3, SLC25A19, COQ4, ACADS, CARS2, BTD, ACAD9, NDUFAF5, ACADSB, CLPP, ATPAF2, CEP89, BOLA3, AFG3L2, AIFM1, SLC22A5, COA5, COQ8B, COQ8A, ACADVL, AGK, ABCB7, COQ6, ACO2, CHCHD10, COASY, COQ9, SLC25A26, ACAT1, ATP5F1A, SLC25A12
Column: 13023_2021_1688_MOESM1_ESM.docx-1-AARS2

Genes (48): CYC1, TACO1, ETFDH, ETFA, COX14, FOXRED1, COX6A1, ETHE1, DDHD1, CYP2U1, DNAJC19, FARS2, TANGO2, DARS2, DLAT, SUCLA2, ELAC2, DCAF17, FXN, COX7B, CPT2, FBXL4, FASTKD2, STAT2, COX4I2, SLC25A46, COX20, COX15, SLC25A4, DGUOK, ECHS1, DLD, FH, ETFB, D2HGDH, DNM1L, DNA2, FLAD1, EARS2, SLC25A42, SUCLG1, FDX2, COX6B1, DDHD2, CYCS, SPG7, CPT1A, SURF1
Column: 13023_2021_1688_MOESM1_ESM.docx-1-COX10

Genes (48): HMGCS2, LYRM4, HADH, HCCS, GFER, MARS2, HLCS, GLRX5, IDH2, L2HGDH, GFM1, TMEM126A, GTPBP3, TARS2, KARS1, TRIT1, TK2, LIPT1, IBA57, HIBCH, LRPPRC, HMGCL, TBCE, LYRM7, TMEM70, ISCU, LONP1, HADHB, ISCA2, MFF, MGME1, MRPL12, TPK1, MFN2, TRMT5, HSD17B10, HADHA, MPC1, HSPD1, TIMM8A, LARS2, IARS2, LIAS, HARS2, HSPA9, IDH3B, MPV17, HTT
Column: 13023_2021_1688_MOESM1_ESM.docx-1-GDAP1

Genes (49): NADK2, MTO1, NFU1, NDUFAF2, NDUFA13, UQCRB, NDUFS8, NDUFAF5, COXFA4, NUBPL, NDUFB3, NDUFS2, MRPS16, NDUFV1, NDUFS4, MTPAP, NDUFAF6, UQCRQ, NDUFA9, UQCC2, NDUFA10, TYMP, NDUFA12, TRMU, MTFMT, NDUFAF1, TRNT1, MRPL44, MRPS22, NDUFAF4, TTC19, NDUFAF3, TSFM, NDUFS3, NDUFB9, NDUFS6, NDUFS1, NDUFS7, NARS2, MRPS23, UQCC3, NDUFV2, MRPS7, NDUFA11, NDUFB11, NDUFA2, NFS1, NDUFA1, TUFM
Column: 13023_2021_1688_MOESM1_ESM.docx-1-MRPL3

Genes (43): RARS2, PARS2, SDHAF2, RNASEH1, PNPT1, PANK2, UQCRC2, SDHA, PDK3, PC, OXCT1, PITRM1, YARS2, SDHAF1, OPA3, SDHC, PDSS2, POLG, PUS1, SCO1, PMPCA, RMND1, PPOX, POLG2, XPNPEP3, PET100, PNPLA4, PNPLA8, VARS2, SAMHD1, SARS2, SERAC1, SCO2, PDSS1, SDHB, RTN4IP1, PDHB, PDP1, SDHD, QRSL1, PDHA1, PDHX, RRM2B
Column: 13023_2021_1688_MOESM1_ESM.docx-1-OPA1

Genes (6): SLC2A1, ATP1A3, SPG11, ACTB, KMT2B, GNAO1
Column: 13023_2021_Article_1688.nxml--Gene_with_variants_found
Caption: Among the 10 genetically diagnosed patients, 8 patients (80%) have potential treatment implications (Table **2**)  Clinical management and Genotype-targeted treatment implications of patients with variants identifiedCTNNB1 and COL1A1GNAO1SPG11ATP1A3SLC2A1KMT2BACTB

Paper: PMC7809769
